Paper: PMC5219012
Gene lists read by software from the paper's tables and supplementary files (Rummagene). Names were converted to human gene symbols, whatever the organism studied; row order is not kept.

Column: 18_2016_Article_2325.nxml--Gene
Caption: discussed earlier, there is tight crosstalk between cell–matrix and cell–cell adhesion (reviewed in detail [**1**)  Genetic association of junction proteins with inflammation and cardiovascular diseaseADAM17ADD1BAG3BMPR2CD2APCTNNA3DSC2DSG2FLNAJAG1JUPNOTCH1NOTCH3Nup155PKP2PS1TMPOTTNVCL
Genes (18): ADAM17 ADD1 BAG3 BMPR2 CD2AP CTNNA3 DSC2 DSG2 FLNA JAG1 JUP NOTCH1 NOTCH3 PKP2 PSEN1 TMPO TTN VCL
